Paper: PMC11213515
Gene lists read by software from the paper's tables and supplementary files (Rummagene). Names were converted to human gene symbols, whatever the organism studied; row order is not kept.

Column: jci-134-174500-s114.xlsx-Fig_S4A-Gene
Genes (57): SLC1A7, SLC16A10, SLC7A13, SLC6A15, SLC1A4, SLC38A9, LRP2, SLC6A19, SLC7A6, SLC1A3, SLC38A3, SLC25A13, SLC7A9, SLC38A11, SLC38A4, SLC7A1, SLC1A5, SLC6A9, SLC7A2, SLC7A8, SLC7A3, SLC43A1, SLC1A6, SLC6A18, SLC36A2, SLC38A8, SLC38A10, SLC1A1, SLC6A7, SLC7A5, SLC25A15, SLC38A2, SLC7A10, SLC1A2, SLC6A14, SLC7A7, SLC17A7, SLC43A2, SLC3A1, SLC17A6, SLC36A1, SLC7A14, SLC6A17, SLC25A12, SLC3A2, SLC36A3, SLC38A1, SLC38A5, SLC6A5, SLC38A6, SLC17A8, SLC6A20, SLC7A4, SLC36A4, SLC38A7, SLC25A22, SLC7A11
